Paper: PMC9162783 (part 1 of 2)
Source: Rummagene, which extracts columns of genes from supplementary tables. Genes are given as human symbols even where the study used another organism, and not in the table's order.

Column: mmc2.xlsx-0-gene
Caption: naive T (CCR7), NKT (KLRD1), pro-NKT (MK167), Th17 (CRIP2), and Treg (FOXP3) (Fig. 1B, **Table S2**)  Table S2T cell cluster identification and differentially expressed genes
Genes (207): SYNE1, CAST, SPON2, C1orf21, TMSB4X, PLEK, MATK, S100A4, PXN, S100A10, GBP5, OASL, MAF, RAP1B, ADGRE5, ITGB2, PRR5L, PPP2R2B, MT-CO1, ITGAM, GLUL, IFITM3, DBI, ATP2B4, EMB, CRIP1, DYNLL1, AHNAK, ARPC2, CD99, FGR, CTSW, SH3BGRL3, MYL12B, PATL2, ACTB, STOM, PAXX, PPP1CA, GSTP1, HLA-DPB1, HLA-A, DHRS7, CD52, PSMB9, GNLY, APMAP, RHOA, SRGN, PTPRC, NKG7, CD74, LTBP4, CD3G, CD300A, LYAR, CD4, CLIC1, ANXA6, CALR, LCP1, HCST, MYO1G, IQGAP1, ITGB7, GZMH, NHERF1, GAPDH, HLA-DPA1, HLA-DRB1, APOBEC3C, RASSF1, CAPN2, MSN, FGFBP2, PRF1, HOPX, DNAJC1, MAP3K8, TPST2, CD2, APOBEC3G, CX3CR1, ARPC3, CFL1, ITGA4, TGFBR3, B2M, GNPTAB, HLA-B, HLA-DRB5, FLNA, CCL4, F2R, ZEB2, SYTL3, BHLHE40, CDK2AP2, SPN, MYO1F, TXN, CCL5, PRSS23, SCP2, TMEM273, EMP3, PROK2, ID2, MYL6, ABHD17A, FCRL6, PYHIN1, CHST12, LAIR2, GLIPR2, TPM4, ACTN4, RAB29, ZBTB38, TBX21, ADGRG1, RORA, PLAC8, PFN1, DOK2, SEPTIN7, HLA-C, CYBA, HLA-DRA, GZMB, ABI3, EFHD2, LGALS1, GNG2, CALM1, KLRB1, IFITM2, ADAM8, UBB, GZMM, PTP4A2, IFNG, ANXA1, S1PR5, SASH3, CST7, ANXA5, ARPC5L, TLN1, TPM3, IL32, S100A11, THEMIS, PPP1R18, ITGB1, CD226, CD53, TNFRSF1B, MYL12A, GLIPR1, DIAPH1, MYBL1, LITAF, GZMA, TBCB, CAP1, PTGDR, DSTN, C12orf75, BIN2, ASCL2, CCDC107, CD320, AGTRAP, SYNE2, SAMD3, VCL, ZNF683, CEP78, LY6E, ADRB2, ITGAL, CDC42EP3, HLA-DQA2, BSG, PPIB, VASP, KLRG1, S100A6, PDIA3, YWHAQ, ANXA2, CISD3, ARAP2, RUNX3, LRRFIP1, MYOM2, IQGAP2, GNAI2, CD63, ACTG1, CD6, SYTL2, CTSC, CTSB, OSTF1, LSP1

Column: mmc2.xlsx-1-gene
Caption: naive T (CCR7), NKT (KLRD1), pro-NKT (MK167), Th17 (CRIP2), and Treg (FOXP3) (Fig. 1B, **Table S2**)  Table S2T cell cluster identification and differentially expressed genes
Genes (1165): CAMK4, LRRFIP1, GPCPD1, RORA, GRK2, WDR37, TSPYL2, DIAPH1, ARIH1, TPP1, TSHZ2, CTC1, MTR, CNOT2, LCP2, DGKA, MT-ND4, NECAP1, RESF1, USP34, RLIM, ITPKB, CTNNB1, ZBTB20, CD55, HSPA5, HIPK1, AFF1, ATP6V1H, NUFIP2, RSBN1, STAT1, OS9, AHNAK, PTGER4, EPB41, ELMO1, STMN3, TIAL1, ZCCHC7, ELF2, NAA16, TRIB2, SERINC5, GOLGA4, STIM2, AP1G1, TCERG1, CTSS, PRKCH, KANSL1, ITPR2, SECISBP2, IST1, TAPBP, LRBA, SH3KBP1, MARCHF6, PRKX, RNASEH1, TGOLN2, HIF1A, MGA, LEF1, SRSF2, PIK3CD, MTREX, RNMT, PPIP5K2, TAGAP, SLC9A8, MSL3, DBF4, DIP2B, GLYR1, ANK3, PNN, GADD45B, LUC7L3, TNFSF10, FOXN2, HNRNPH1, ARHGAP25, CD44, IL6R, TRIP12, MACF1, SMG1, SMG6, SNRK, ECD, NSD1, NAAA, NFAT5, TIGIT, CELF1, CD6, KIFAP3, TBC1D10C, NUP98, PRRC2C, CCNH, UBAP1, KDM6A, ZEB1, IBTK, ZNF638, SAFB, XPO1, NIN, MKLN1, CAST, PCF11, WDR43, SELL, CAPRIN1, RELCH, CEP95, APC, PARP4, SLC30A7, AP2B1, TIPARP, ERGIC2, KDM4C, ASXL1, SESN3, ZFR, PHTF2, PBX4, MYCBP2, RPS6KA3, IRAK4, MARCHF7, AVL9, ZMYM2, BORCS5, RUNX1, TNKS2, ZNF394, FIP1L1, ASCC3, CDC42SE1, ATXN2, CLK4, ANO6, FUBP1, MT-CO1, PRPF8, YIPF4, CLTC, MBP, CCNT2, ZBTB1, TNFSF8, PRKAA1, TRPM7, ITGAL, NAP1L4, TRABD, NOP58, RFX3, GGNBP2, N4BP2L2, AQP3, OXNAD1, UBR5, CNTRL, CCDC66, RERE, CDS2, ECE1, FRYL, SMC3, EP400, NDE1, SNX29, MDM2, CHD3, PSAP, KDM5A, DOCK10, UBR2, USP9X, CAND1, EML4, NUMA1, UBQLN2, CEP164, MRNIP, MT-ND5, SLC38A2, IVNS1ABP, UBXN4, CEP350, CDC50A, YTHDC1, PAFAH1B1, ITGA4, FBXL20, ATP1A1, NOL11, CENPT, CCDC88C, CA5B, RRP1B, MAN1B1, EIF5, APLP2, YPEL2, MDM4, FHIP2A, CDKN1B, NPEPPS, PARP14, PFKL, KLF6, SIRPG, USP4, KCNA3, ANKRD17, AP3M2, RAF1, ERCC5, KIAA0319L, STT3B, CCDC14, COPA, EVL, CENATAC, GOLGA8B, PHYKPL, ARHGEF6, KMT2A, EDEM3, CD46, ERAP1, GNAS, NCOR1, CD96, SOAT1, BACH2, CCR4, EPS15, PEX26, THEM4, SBDS, INPP4B, WDR74, CREBBP, ILF3, GPR155, VCP, PARP8, LMBR1, OSBPL8, APBB1IP, ABLIM1, RAD21, ATP6AP2, MOB4, TRERF1, N4BP2, SVIL, P2RY8, RBM34, CCNT1, CBL, SNRNP70, BCLAF1, AMD1, DNM1L, IGF2R, BIRC3, PDE4B, GAK, CYLD, NSUN6, CIRSR, TLK1, RALGAPA1, CLINT1, PSPC1, RB1CC1, NSMAF, MED15, CLK1, RBL2, CDK11A, STK4, OCIAD1, ARID5B, TMEM87A, TAOK1, SLC16A7, PHF1, SF1, NCKAP1L, SPTBN1, NR4A2, GSK3B, SLC39A10, HBS1L, BTAF1, RPRD1A, MED23, CYTH1, DYNC1H1, NRDC, ARHGEF7, CLASP2, LGALS8, PSMC6, PARP15, RHOT2, TPR, CFLAR, ATP2B1, SEC63, ARL6IP5, WDR33, BDP1, GRB2, NFKB2, CTDSPL2, SLC2A3, LY9, PRDM2, AAK1, CHD2, RPN2, ZNF302, TNIK, BAZ1A, CRYBG1, SRPRA, RNF145, TAOK3, TMC8, PRKCQ, ROCK1, KHDC4, MARF1, DEF6, ETNK1, SUMF2, MINK1, TTC17, SAT1, STAT4, SFI1, LPP, RAB3GAP1, HSPA9, NEMF, TOP1, TMEM243, KIDINS220, TRABD2A, ANKRD13C, PIK3IP1, EAPP, ELP2, ARID1B, FAM13B, ADAM10, LCOR, SLC8B1, NCOA7, SIRAL2, MARK3, KAT7, SESN1, CD84, UBR4, VPS13B, COG5, ASXL2, NDUFV2, ATP8B2, PRPF3, MAP3K1, IFRD1, BBX, NUP214, STAG2, LMBR1L, TCF25, IPO7, DGKE, MLLT3, ITGA6, SLC12A6, UTRN, PJA2, USP16, PHACTR2, PELI1, ZNF207, MAP4K4, AP1G2, PLCG1, RNF4, KIF5B, LUC7L, RNPC3, RSF1, NUP58, RBPJ, CELF2, DDX39B, ARID4B, HLA-F, ERBIN, TNFRSF10A, CLSTN1, KANSL2, EPC1, TAP1, TOM1, EFTUD2, PCED1B, ZNF326, WDR36, SERPINB9, ELOVL5, KIAA0586, HIVEP2, ENOSF1, ATF7IP, ATG14, MED13, THOC3, OGA, ZAP70, LRPPRC, SPOCK2, ANKRD44, WWP1, DDX6, TM9SF2, SLC7A6, SSBP2, TMEM41B, ZNF331, PRP4K, ASH1L, ARHGEF1, NBAS, IKZF1, SUPT5H, CBLB, DENND4C, RNF10, APOL6, FAM133B, CEBPZ, THEMIS, REV3L, SP3, SNRNP200, MAP4, JAK3, MPRIP, CDK13, KAT6A, PSME3IP1, SHPRH, RAPGEF6, FYB1, TGFBR2, TMEM131L, DHX15, PRPF38B, AKAP13, APP, PIK3R1, DELE1, VEZT, UBQLN1, ZNF83, RIPOR2, CDK6, ATP9B, OGDH, ARL16, MT-ND6, RNF38, SMAD2, SUCO, CDC14A, PHF14, ATP8A1, FGD3, SLFN5, SLAMF6, DCP2, MBNL2, PIK3C3, SFXN1, PAG1, CNOT4, RBM25, G3BP1, RAB3GAP2, TBC1D23, STK38, SYNE1, BIRC6, PHC3, TBC1D5, MAST4, CCDC82, PREX1, AUP1, ZMYND8, MON2, TRAF3IP3, MAPRE2, NBPF15, DHX9, GPRIN3, TCP11L2, TECPR1, THOC2, PRKDC, BTG2, SRP54, NGDN, CAMK2D, SELPLG, SARAF, UXS1, TENT2, MICAL1, AMMECR1, RPTOR, IER2, SEC31A, PLAA, GIT2, RFC1, NR3C1, SUN2, JUN, RC3H1, MSI2, PRPF40A, HERC5, LPAR6, SRSF11, CASP8, SPPL2A, PPP1R12A, ADA2, USP9Y, ARHGAP15, PBRM1, CD226, CRY1, BRAF, H1-3, ATAD2B, SLC20A1, SEL1L, TNKS, USP15, ADK, MX1, CREBRF, CNST, SNIP1, RBM5, C1orf52, HNRNPLL, PHIP, STK17B, NIBAN1, SAFB2, MT-ATP6, TPP2, SORL1, ATP11B, BCL11B, SLC3A2, ANAPC5, NOL8, RASA3, ST3GAL1, RPRD2, DOCK2, TNFRSF25, ZNFX1, USP33, PTK2B, MT-ATP8, CDC5L, ZNF148, DOCK8, PPP6R2, RBM48, ZNF431, HPS4, SIN3A, NLRC5, BCL2, SMCHD1, ZFYVE27, TESPA1, ARHGAP4, TC2N, KIF22, PPP3CC, CCM2, ATP2A3, ARID2, AHR, DENND4A, SRSF4, DNAJB14, VPS13D, LENG8, NDEL1, FNBP4, AQR, BTN3A3, SLTM, RNF19A, SFPQ, SYNE2, SATB1, HELZ, SPN, DIP2A, TRAF5, HUWE1, ITM2A, GATA3, STK10, EIF3A, GGT7, NUDCD3, PPWD1, RBM33, CHIC2, FUT8, TERF2IP, REL, ESYT1, SPSB3, DDX24, PDK1, PPP2R5C, EHMT1, TNFAIP3, UBXN7, SPEN, SEMA4D, PPP1R10, UPF2, TSPYL1, KLHDC2, TTC19, ANKRD12, SPAG9, BCL9L, ANKRD36, CHMP7, EZH1, TGS1, ITK, MDN1, AKAP9, PATJ, PYROXD1, PDE7A, DNAJB6, RPS6KA5, TRAT1, SLAMF1, ARHGEF3, JMJD1C, MT-CYB, CD28, GLS, SGTB, GLG1, PKN2, SDR39U1, ACAP1, CHD1, TUBGCP2, ATF6, GBP2, ARMC8, SSH2, ARAP2, MTMR6, TRA2B, TRIM38, TAF15, DPYD, UBXN11, DDX3Y, NIPAL3, RICTOR, DICER1, VTI1A, CUL5, PBXIP1, CDK17, GPR183, GOLGB1, CDC42SE2, IQGAP2, RB1, TRIM14, HERC1, RPAP2, CD2, UBAC2, UBR1, GALT, RBM6, YME1L1, FOSB, USP47, NFATC2IP, SCAF11, ATXN1, KPNB1, SLA, CYTIP, MT-ND4L, IL7R, HAUS3, GBP5, CD247, SGMS1, ANKZF1, NUP210, SLC4A7, ZNF430, LPIN1, TXNDC11, WASHC2C, WDFY2, ATG2A, RGCC, TNRC6A, ZC3H13, DIDO1, CWF19L2, IKZF3, MBD5, KLF12, PMPCB, GTF3C1, PIK3R5, ZNF217, SMARCC2, SPTAN1, JUNB, MECP2, ODF2L, PPP6R3, BTN3A1, RBM23, TUT4, RNF111, DDX21, HECTD1, HNRNPU, HLA-A, TM2D1, MAN2A1, GBP4, RBBP4, HNRNPH3, TTC14, C6orf89, LATS1, STAM, MT-CO2, SPATA13, YTHDC2, MORC3, PDE3B, RASGRP1, CUL4A, BAZ2A, MED13L, AKNA, RSRP1, USP22, PRRC2B, GPR174, SLC38A10, PTPRC, FOXP1, SF3B1, ADPGK, MAP3K4, STX16, TCIRG1, CCNL1, METTL17, ACIN1, AFF4, ANKRD36B, ACADVL, PTBP3, LTN1, ADAR, STAG1, UVRAG, PPP1R2, GPATCH8, GSTK1, CRTC3, HELB, COP1, EP300, NUP153, FBXO3, DENND6A, ARID4A, OXR1, EEIG1, SLC25A36, ACTN1, SCAMP1, RASA2, PLEC, DDX3X, XPC, NFKBIZ, FBXO32, RSRC2, TLE4, DDHD1, HK1, GCC2, PPM1K, STAT5B, MED17, IFI16, SRRM2, ARGLU1, DCAF5, IL10RA, CSGALNACT1, DDX17, MT-ND2, DNAJC2, NKTR, NIPBL, KDM5C, SETX, MT-ND1, ZC3HAV1, APPBP2, PCNX1, MICU2, CLDND1, KMT2C, TOR1AIP1, MCM3AP, SON, EIF4G2, TNFRSF1B, CLIP1, FNDC3A, DYM, FBXO21, PDIA3, USP8, MAML2, ADAM19, TTC39C, FUS, IDI1, TCF12, NOL9, SERINC1, SETD2, BSDC1, ITGB1, ZNF506, DDX5, MCPH1, ABI1, LBR, UTY, FBXW11, VMP1, KLHL24, TMF1, SCML4, ZNF451, CDC37, VCPKMT, CCR7, KMT2E, STAMBPL1, UBE3A, ETS1, ARB2A, U2SURP, SRSF10, CERT1, MYH9, TRAF1, LONP2, NSD3, EXOC4, MIA3, NDFIP1, TIAM1, CEP85L, PCSK7, B3GNT2, ITGB7, ATG16L2, SLC9A9, DHX8, TRAK2, ITFG1, PIBF1, SMC5, NLRC3, XRN1, RABGAP1L, TNRC6B, G3BP2, GON4L, RC3H2, INPP4A, HOOK3, IPCEF1, CD4, ST6GAL1, TRANK1, SKAP1, WASHC4, JADE1, PNISR, EMB, TRIM22, TUBA1A, ERO1B, HNRNPA2B1, ERAP2, KDM5B, ARID1A, NGLY1, ZZEF1, ITM2B, GPBP1, SIDT1, ARRDC3, POLR2A, TRA2A, CD82, LNPEP, ATAD1, ZNF292, SREK1, TDG, CD69, ATRX, PTAR1, OGT, SCAF8, TRRAP, MPHOSPH8, FAS, CENPC, CCDC141, PCM1, SLMAP, HSP90B1, MBNL1, KDM2A, GAPVD1, XPO4, VPS13C, MT-CO3, ARFGEF1, SYNRG, ATG13, BNIP2, SLC71A1, LUC7L2, CEMIP2, PDCD6IP, CHD6, CDK5RAP3, JUND, BOD1L1, TSPAN14, TMEM50B, SUGP2, SENP7, ZC3H18, ATXN7L3B, ARHGAP45, CALCOCO1, EZR, IREB2, UBE4A, HMGXB3, KLF9, CYP20A1, FKBP5, ICOS, NABP1, INPP5D, ATM, ITPR1, ZNF800, NCOA3, RBM39, LINS1, AGO3, FNBP1, SLC25A45, MEF2A, EDRF1, ZDHHC20, PTPN4, RANBP2, NELL2, BLTP1, RNF216, RHOH, TTN, ALG13, LEMD3, LCP1, AP3B1, ZNF274, SACM1L, TFRC, SLC38A1, ERCC6L2, PPP1R15B, RSRC1, PDE12, C5orf24, LRRFIP2, KAT6B, TMEM63A, ZFP36L1, ENTPD4, RCAN3, LMBRD1, ZNF831, CD164, STX12, CANX, IRF3, DGKD, SAMHD1, BTG1, RIC1, ZNF708, H2AC6, VPS13A, PPP4R3B, IL17RA, PRDM1, ZNF644, GDI1, GPBP1L1, RASA1, MBTPS1, ATP2B4, MT-ND3, BRD2, FLNA, HLA-E, ZBTB25, CLEC2D, TMED4, SPG7, CTBS, CREBZF, IL27RA, HAPLN3, DOCK11, USP48, CCAR1, PUM1, BPTF, RIOK3, NNT, POLR2B, CBX5, RIF1, RLF, TMBIM6, H1-4, LRRC58, DMTF1, PYHIN1, ZBTB11, PHF3, TBC1D4, PUM2, LMNA, ITSN2, PSMA1, ANKRD36C, IKBKB, IL6ST, MAPK8IP3, SMARCA5, HDAC7, WNK1, CDK12, MIA2, CCNL2, MCL1, CCNK, CAPN7, ELF1, EPHX2, CENPK, IQGAP1, HERC2, PPP4R3A, STAT3, DPP7, PPP4R2, RNF149, RBMS1, TXK, WSB1, ADGRE5, CHD8, CD47, NLRP1, TMPO, USP11, NUP107, BRWD1, ZFC3H1, CABIN1, SENP6, IDS, SMARCA2, XRRA1, TRIM56, ACAP2, SRSF7, ANKRD11, SP100, IL4R, FNIP1, SFSWAP, TXNIP, ZRANB2, CNOT6L, PIAS1

Column: mmc2.xlsx-2-gene
Caption: naive T (CCR7), NKT (KLRD1), pro-NKT (MK167), Th17 (CRIP2), and Treg (FOXP3) (Fig. 1B, **Table S2**)  Table S2T cell cluster identification and differentially expressed genes
Genes (20): GZMK, GPR183, KLF6, CD69, FOS, DUSP1, CXCR4, MT-ND1, H1-4, ARHGAP15, JUNB, TSC22D3, TNFAIP3, PPP1R15A, DUSP2, JUND, AHNAK, MT-ND2, LYAR, IL7R

Column: mmc2.xlsx-3-gene
Caption: naive T (CCR7), NKT (KLRD1), pro-NKT (MK167), Th17 (CRIP2), and Treg (FOXP3) (Fig. 1B, **Table S2**)  Table S2T cell cluster identification and differentially expressed genes
Genes (166): TYROBP, MAP3K8, ZBTB16, JAK1, PLAC8, RHOC, GPR65, LCP1, B4GALT1, PDIA6, DTHD1, GNLY, HSPA5, ANXA1, CISD3, TNFAIP3, ADGRE5, ARPC2, TTC38, CD247, PAXX, GZMM, NFKBIB, RAB1B, ITGAM, AOAH, NCALD, MATK, HLA-C, HLA-DPA1, MT-ND5, GUK1, PDIA3, HLA-A, BIN2, SEPTIN7, ADGRG1, FCGR3A, CLIC1, CD160, PLEK, CCL4, FKBP11, HLA-B, SRGN, CAPN12, CTSW, SH3BGRL3, CST7, APMAP, IRF1, TLN1, TGFBR3, MYADM, APOBEC3G, GNG2, NCR3, GLIPR2, SYTL2, CFLAR, CHST12, H3-3B, SYNGR1, CMC1, RUNX3, CD300A, PARP8, PPP1R15A, XCL1, ARL4C, PRELID1, CCL5, DUSP1, MSN, LY6E, MYBL1, SYNE2, XCL2, SYNE1, CD7, PRF1, IL18RAP, UBB, HLA-DRB1, ID2, GABARAPL1, ITGB2, MYO1F, GZMA, IFITM2, BHLHE40, IQGAP1, DUSP2, CFL1, PTMS, CALM1, KLRC1, SYTL3, TAPBP, DOK2, KLRB1, CDK2AP2, GZMK, KLRD1, S100A4, CTSC, HCST, GNPTAB, RAB29, IFITM3, SLAMF7, FGR, LYAR, LITAF, IL2RB, SAMD3, ALOX5AP, DNAJC1, TMEM109, FCER1G, LAG3, C1orf21, TSC22D3, ZEB2, HOPX, C12orf75, TPST2, SH2D2A, PFN1, PPIB, NFKBIA, CYRIB, FEZ1, DHRS7, ACTN4, MYL6, CALR, GSTP1, HLA-DRB5, CD63, YWHAQ, NKG7, S1PR5, FGFBP2, CD99, KLRF1, CLIC3, ARPC5L, HLA-DPB1, CYBA, CXXC5, MT-CO1, RASSF1, EFHD2, SPON2, FOS, STOM, PTGDR, FHL3, PMAIP1, PYHIN1, GZMB, CD74, PLAAT3, ADRB2, KLRG1

Column: mmc2.xlsx-4-gene
Caption: naive T (CCR7), NKT (KLRD1), pro-NKT (MK167), Th17 (CRIP2), and Treg (FOXP3) (Fig. 1B, **Table S2**)  Table S2T cell cluster identification and differentially expressed genes
Genes (126): LTK, SRGN, PRDM1, S100A6, SYTL2, EOMES, GZMK, RORC, PHACTR2, HLA-B, GYG1, GZMA, ANXA1, MT-CO3, FOSB, SLC4A10, PDCD4, JAML, HSPA5, ODF2L, MT-ND6, CST7, S100A4, TC2N, MYO1F, MYBL1, JUN, IKZF2, MT-ND4, XBP1, MT-CO1, CDC42EP3, GPR171, CEBPD, DPP4, CTSA, MT-ND5, NR4A2, RORA, HCST, PAXX, NCR3, MT-ND3, GBP5, ARL4A, ZBTB16, KLRB1, CERK, SPOCK2, MT-ND2, RAB18, PLCB1, ERN1, ATF7IP2, KLRG1, PPP1R15A, BHLHE40, ABCB1, SAMD3, ME1, DUSP1, EML4, NRIP1, GPR65, UBC, PRF1, PARP8, ZFP36, SEC61B, ADAM12, SYNE2, MT-CO2, ARL4C, HPGD, IL18RAP, SCART1, CCL5, MYADM, TYROBP, IER2, GADD45B, MT-ND4L, TSC22D3, SESN1, COLQ, CHD9, TNFRSF25, LST1, IL23R, MT-ATP6, IFNGR1, CXCR4, NFKBIA, AHNAK, LGALS3, TMIGD2, FOS, ADRB2, PDE4D, SLAMF1, CD69, FKBP11, CSRNP1, MATK, LYAR, GLRX, TNFAIP3, MT-CYB, WDR74, CCR6, HOPX, KDSR, MT-ND1, ID2, CXXC5, CTSW, NSG1, AQP3, IL7R, ALOX5AP, CTSH, CKLF, CCDC107, SRSF7, IL18R1, TLE1

Column: mmc2.xlsx-5-gene
Caption: naive T (CCR7), NKT (KLRD1), pro-NKT (MK167), Th17 (CRIP2), and Treg (FOXP3) (Fig. 1B, **Table S2**)  Table S2T cell cluster identification and differentially expressed genes
Genes (327): MAFF, TXNDC11, DDIT3, PPP1R15A, H1-3, RGCC, BSDC1, CNST, ATP2B1, CXCR4, ZFP36, DUSP4, MIER1, MT2A, ABCG1, RLF, YME1L1, BHLHE40, UBQLN1, HSPA9, HERC1, NDEL1, CEMIP2, SETD2, HNRNPA0, PHF12, CDKN1B, CD69, SRSF3, CYTH1, NR4A2, SREBF2, SGTB, CD55, EIF5, SRGN, PABPC1, RNF145, EEF2, RBM39, USP22, SFXN1, TUT4, SSH2, MECP2, MCL1, ZC3H12A, OXNAD1, PNPLA8, BIRC3, ZBTB10, CEP85L, KLF9, RBM38, ZNF10, BCLAF1, DDX24, KDM6A, ITM2A, RPS20, RNF114, UBE2B, RNMT, VPS37B, NKTR, ZNF451, STRAP, CORO7, IL6ST, FAM177A1, AKAP13, SDCBP, JMY, ISCA1, GGNBP2, TOB1, STAT3, ARID5B, EIF3A, ZC3H15, BUD31, RELB, PMAIP1, TOM1, RICTOR, ZNF331, SPOCK2, RNF149, SLC2A3, CSRNP1, ETF1, MYADM, SOCS3, RIOK3, RHOH, IER2, MAP3K1, AMD1, TMEM131L, CDC14A, DNAJB1, PDE4D, PHF20, GSPT1, CD5, DDX21, KPNA2, RSRC2, BTG3, RAB30, RPL7, P2RY8, SRRM1, ADGRE5, DUSP1, KLF6, CDC42SE2, ITPKB, TUBA1A, SPTBN1, SQSTM1, USP15, CCDC59, TPP2, FTH1, DNAJB6, PNN, TRA2B, TNF, RPS26, HERPUD1, RORA, IDS, PHF1, HEXIM1, VAMP2, RHBDD2, POLR2A, BTG1, SESN3, BAZ2A, ATP6V0C, LMNA, GPRIN3, PTPN1, KIF20B, BTG2, CCNT1, TSPYL2, UBR4, HBP1, JUN, VAPA, TRAF4, PRRC2C, AZIN1, SESN1, TSC22D3, STK17B, PIK3IP1, ID3, AREG, CCNL1, BRWD1, KDM2A, KMT2E, JUNB, UBE2D3, ARID4B, ELF1, HSPA5, CHD2, NDUFV2, CYLD, EZR, ZFP36L2, GNA15, CRY1, FOS, RAB5A, HAUS3, SMARCA2, SNX9, FAM13A, SRSF10, EHD4, MSL2, PELI1, GADD45B, SF3B1, KDM6B, TNFAIP3, HSP90AA1, ZFP36L1, JMJD1C, SLC71A1, FUS, CDKN1A, GTF2B, PNRC2, NECAP1, CRYBG1, IFRD1, ATG2A, BCAS2, HBS1L, CD6, DDIT4, H3-3B, IFNGR1, CD40LG, STX12, REL, NFKBIZ, SLC25A36, SERINC1, JUND, CENPC, TMEM243, NFKB2, PNRC1, PPP1R15B, NAMPT, PIK3R1, CLEC2B, SAMSN1, SRSF7, GPR183, KAT6A, ZFC3H1, SAT1, MTMR6, ATAD2, AHR, BORCS5, PIM3, FNBP4, CLK1, FOXP1, SERINC5, USP36, DYNLT1, XBP1, FOSB, WHAMM, TOR1AIP1, TRAF1, SF1, SBDS, NSD3, RANBP2, ZFAND5, SUPV3L1, TIPARP, DNAJA1, CHD1, SOD2, EIF5A, SELENOK, MAPK1IP1L, DDX6, PPDPF, AP3M2, ELL2, H1-4, ICOS, FXYD5, SMCHD1, TMF1, H1-2, IRS2, IDI1, PAG1, TENT5C, ZNF394, CITED2, NXT1, CD44, NINJ1, AFF4, ARL4C, PTGER4, GPBP1, EIF1, G3BP2, CYTIP, NUP98, CD28, EIF2AK3, HNRNPH1, GABARAPL1, PPP1R16B, CIRSR, PHF3, CSDE1, STK17A, DNAJB9, DUSP5, IRF1, DUSP2, HSP90AB1, NOP58, CCNH, NFKBIA, VCPKMT, LEPROTL1, HIF1A, CSNK1G3, CDK16, SUCO, CYCS, PDE4B, SARAF, OSER1, CREM, YPEL5, IRF2BP2, YTHDC1, NR3C1, PCIF1, UBC, LTB, RNF19A, PLK3, EML4, RELL1, DDX3X
